Paper: PMC3644282 (part 1 of 13)
Gene lists read by software from the paper's tables and supplementary files (Rummagene). Names were converted to human gene symbols, whatever the organism studied; row order is not kept.

Column: 1471-2164-14-110-S3.xls-Contextual_Gene_Set_Ref_Can-DUX2
Caption: to immune systems, as the 10 most statistically significant annotations are listed in Table **3**  Additional file 3supplementary_data.xls, 3406K  Click here for file
Genes (226): ACAT1, ACAT2, ACTA2, ADGRV1, AKR1B10, ALB, AMHR2, AMY1C, AMY2B, ANGPTL2, ANXA1, ANXA8, APBB1IP, APOBEC2, APOBEC3C, APOC1, AQP5, ARMC3, ART3, ATAD3B, ATP1A2, ATP1B1, ATP1B3, ATP4A, B3GALT4, BAIAP3, BATF, BMP7, BRCA1, BSPRY, BTG3, BUB1, CAMK4, CAVIN2, CBLB, CCN5, CD3D, CD8B, CDCA7, CDH1, CDO1, CELA2A, CELA3A, CFD, CLIP3, CNN1, COL13A1, CP, CPAMD8, CPB1, CPS1, CR1, CRYBA2, CTRB1, CTRC, CTSV, CYC1, DCN, DDC, DLK1, DPEP1, DUSP1, EDN3, EFEMP1, EGR4, ELN, ENPP2, EPPK1, EREG, ESM1, EXO1, F2, F9, FABP1, FCGBP, FDCSP, FGFR1, FGG, FLNC, FLRT3, FOS, FOXA1, FOXD1, FOXN3, FREM1, FURIN, GALNT14, GAPDH, GATM, GBX2, GCDH, GDF15, GP2, GPR152, GSTA1, GSTA2, H2AC7, HERC3, HLA-A, HMOX1, HNRNPH1, HNRNPH2, HOOK1, HOXC9, HP, HSPA13, HTN3, HTRA3, ICAM5, IFI27, IGFBP7, INSM1, ITLN1, ITPRID2, JAG1, JCHAIN, KCNMB4, KLF2, KLF6, KLRF1, KRT17, LAMP3, LCE5A, LDB3, LHPP, LIMD1, LMNA, LOX, LPL, LRRC2, LY86, MATN3, MCFD2, MEST, MGP, MIA, MLANA, MRGPRF, MT1X, NAP1L3, NDUFA1, NNMT, NR2F1, NR2F2, NRP2, NTF4, NXPE4, OCA2, OGDHL, OR4K15, OTUB1, PACSIN1, PAGE1, PAICS, PAK1IP1, PALMD, PCNA, PCOLCE2, PCSK4, PDCL2, PKIB, PLA2G1B, PLAT, PLIN2, PLN, PLXNA2, PNISR, PNLIPRP1, PNN, PODXL, PPM1K, PRAME, PRB4, PRKAR2B, PRSS1, PSKH1, PTPRC, QPRT, RAB32, REG3A, RGS2, RINT1, RPS2, RPS4Y1, RTN2, RTN4RL1, RYK, S100A4, S100A9, SBF1, SELENOP, SLC10A4, SLC22A4, SLC5A10, SLC7A10, SLPI, SMOC2, SNRNP35, SNRPN, SPCS3, SPINK1, SPP1, SRRM1, SULT1C2, TACSTD2, TF, TFPI, TFPI2, TNNT1, TRIM63, TSPAN10, TTR, TTYH1, TUT4, TYRP1, UBD, URGCP, VCX3B, VDR, VGLL4, VWF, XAGE3, YWHAZ, ZCCHC12, ZIC1, ZNF239

Column: 1471-2164-14-110-S3.xls-Contextual_Gene_Set_Ref_Can-GPR152
Caption: to immune systems, as the 10 most statistically significant annotations are listed in Table **3**  Additional file 3supplementary_data.xls, 3406K  Click here for file
Genes (216): ABAT, ABCA6, ABCC5, ACTA2, ADGRG1, ADSS2, AHSG, AMY2B, ANKRD22, ANXA6, AOC3, APOBEC2, APOC1, AQP1, AQP7, ATP1B1, ATP6V1C1, ATP7A, B3GALT4, BAIAP3, BAMBI, BATF, BEX1, BSPRY, C19orf33, C1QA, C6orf118, CAPZB, CCN1, CD19, CD247, CD69, CD8B, CDCA2, CDH1, CDT1, CEL, CELA3A, CKS1B, CLK1, CLMP, CMYA5, COL11A1, COL16A1, COL6A2, COLEC11, COX6A2, CPA2, CPA6, CPS1, CRISPLD1, CRYAB, CTSV, CXCL3, CYP1B1, DDAH2, DDC, DLGAP5, DOCK11, DRC11, DUSP15, EGR4, EMP1, ENPP2, EPCAM, F2, F9, FASLG, FGF18, FGG, FHL2, FOXA1, GALNT14, GATA1, GATA6, GATM, GIMAP1, HDAC5, HES1, HHATL, HLA-B, HLA-DRB3, HSD17B6, HSPA13, HTN3, ICAM5, ID1, IFI27, IGFBP7, JCHAIN, KCNH4, KCNK10, KCNMB4, KIFC1, KITLG, KLF2, KLHL41, KLK8, LHPP, LIMD1, LONP1, LOX, LRP8, LTBP3, LY96, MDH1, MIA, MIER2, MLANA, MLEC, MND1, MT2A, MT3, MTHFD2L, MYBL1, MYBPC1, MYBPC2, MYEF2, MYH2, NAP1L3, NEUROG1, OCA2, OPLAH, OXTR, PABPC5, PAGE5, PAK1IP1, PATJ, PCDHB9, PCOLCE2, PCSK1N, PDGFRB, PDPK1, PFDN2, PLA2G1B, PLAT, PLEC, PLP1, PNLIPRP2, POGLUT3, POLI, POLQ, PPIL6, PPP6C, PPP6R1, PRB1, PRB3, PREX1, PRKAR1A, PRKAR2B, PRODH2, PROS1, PRSS2, PSIP1, PSTK, PTMA, PTN, PTPRC, PXMP2, QPRT, RAB39B, RASD1, RBPJL, RDM1, REG1A, REG1B, REG3A, REG3G, RGPD8, RINT1, RPL10, RPL18, RPP25, RPS4Y2, S100A6, S100A9, SCGB2A1, SFRP5, SLC6A11, SMG1, SMOC2, SNX14, SOX11, SPINK1, SPTLC1, SPTLC3, SPTSSB, STAR, SYN1, SYNM, TCF15, TCF7, TF, TIMP2, TLR8, TMED6, TMEM190, TMEM63B, TP63, TPCN2, TRAF3IP3, TRIM63, TTR, VASP, VEGFD, VGLL3, VIM, VSIG4, VWF, WDR3, WFDC1, YWHAZ, ZDHHC11, ZIC1, ZKSCAN7, ZNF578

Column: 1471-2164-14-110-S3.xls-Contextual_Gene_Set_Ref_Can-PTPRJ
Caption: to immune systems, as the 10 most statistically significant annotations are listed in Table **3**  Additional file 3supplementary_data.xls, 3406K  Click here for file
Genes (217): ACTA2, ACTG2, ACTR2, ADGRG1, AFP, ALDOB, AMFR, ANGPTL7, ANXA1, AOC3, AQP1, ARHGAP1, ATP1A1, ATP6V1G3, ATP7A, BAZ1A, BEX1, C1QA, C3, CA8, CABLES1, CALB1, CAPN15, CCDC80, CCT2, CD44, CD69, CD8B, CDCA2, CEL, CELA2A, CELA2B, CFD, CFTR, CGB1, CISH, CKS2, CLCA1, CLCA4, CLEC3B, CLEC4A, CLIP3, CLTB, CNN1, COX6A2, COX7A1, CPA2, CPB1, CPS1, CRTC1, CRYAB, CTRB1, CXCL13, DAZAP1, DCDC2, DDX5, DEFB126, DMP1, DPEP1, DRD1, DUSP15, DYRK1A, EIF5A, ELAPOR1, ENPP2, EPCAM, FBXL16, FCGBP, FGF7, FGF9, FMOD, FOXA1, FOXD4L1, FZD3, GALE, GALNT14, GAPDH, GATA1, GBX2, GCKR, GIMAP1, GJA1, GLRA3, GNA12, GPC3, GPM6A, GSDMA, GSS, GZMK, H2AC25, HCN2, HHATL, HK2, HLA-B, HLA-DRB5, HOXB6, HSD11B1, HSPA13, HSPE1, HTRA3, IFI27, IGF2R, IGFBP7, ILRUN, IRF4, IRX5, ITIH5, ITLN1, IVNS1ABP, JCHAIN, JPH2, KANK2, KARS1, KCNMB4, KCNT2, KIFC1, KLF2, KLK8, KRT1, LACRT, LDHB, LOX, LRP1, MEST, MFRP, MIA, MRPL50, MRPL52, MRPS25, MRPS27, MT1E, MYBL1, MYBPC1, MYC, MYF6, MYO10, NDUFS2, NLGN1, NMNAT2, NR1I2, NXPE4, OGDHL, PABPC1, PAK1IP1, PALMD, PARP11, PDGFRB, PDLIM3, PDZK1, PHF11, PHYH, PIM1, PLAG1, PLK4, PMEL, PNLIPRP2, PPP6R1, PRB1, PREX1, PRKAR1A, PTGDS, PTPN13, PYGL, RAB39B, RASL12, RBM24, RFC4, RINT1, RNF128, RPL18, RPS9, RTN2, RUNX1T1, RUNX3, RYK, S100A6, SALL2, SALL4, SC5D, SCARB1, SEC23A, SELENOP, SESN1, SIX3, SLC23A1, SLC25A5, SLC39A8, SLC7A8, SLPI, SMG1, SMPD3, SNRNP35, SPINK4, SPSB3, SQOR, SRRM1, SUPT20H, SYNGR1, TARDBP, TFPI, TM4SF4, TMC6, TMEM45A, TNFRSF11B, TNNI3, TRAF3IP3, TREM2, TRIM63, TSPOAP1, UHRF1, VGF, VNN1, VPS13A, WNT5A, XYLT2, ZAP70, ZIC1

Column: 1471-2164-14-110-S3.xls-Contextual_Gene_Set_Ref_Can-THC2437542
Caption: to immune systems, as the 10 most statistically significant annotations are listed in Table **3**  Additional file 3supplementary_data.xls, 3406K  Click here for file
Genes (217): ACAA2, ACOT2, ADAM28, ADGRF1, AGT, AMBP, AMY1C, AQP1, ARG1, ASCL2, ATP6V1G3, B3GNT7, BAIAP2, BAMBI, BAZ1A, BEX1, BHMT2, BMP7, C6orf62, CA8, CALB1, CCK, CCL18, CCT2, CCT5, CD74, CD8B, CD9, CDH1, CDO1, CELA2B, CHI3L1, CHRDL2, CHST7, CKM, CLIP4, CMTM3, CNN1, COL6A2, CPS1, CRIPTO, CRYAB, CST6, CXCL5, CYRIB, DRC11, DRD1, E2F1, EDN1, EID1, EMP1, ESRRA, F2, FABP1, FAM3B, FBLN1, FBXL15, FCN1, FERMT3, FGG, FGL1, FGR, FLVCR2, FOXA1, FTH1, FZD10, GDAP1, GDF10, GLIPR2, GMFG, GPR152, GPR183, GSDMA, GSTT1, H2BC11, HAUS3, HEPH, HERC3, HES7, HLA-B, HLA-DQB1, HLA-DRB3, HLA-G, HLF, HOMER1, HOXB2, HOXC9, HSD17B11, HSPA13, IDUA, IFI27, IGFBP7, ITIH5, JAKMIP1, JCHAIN, KCNJ5, KLRF1, KRT6C, LDHB, LDLR, LGALS3, LGI1, LIMD1, LOX, LRRC2, LSM4, LTBP3, MAF1, MAL2, MANSC1, MFAP5, MIA, MS4A12, MSH2, MT1G, MT2A, MTHFD1L, MYC, MYH7, MYL1, NMI, NRG1, NUF2, OGDHL, OTUD7A, PACSIN1, PAK1IP1, PALMD, PCDHB9, PCSK4, PDIA4, PECAM1, PER2, PHF8, PHIP, PIK3C2B, PLCE1, PNLIP, PODN, PPARA, PPP1CA, PRB4, PRKAR2B, PRKCQ, PRKCZ, PRM3, PROX1, PRSS3, PSAP, PSAT1, PSIP1, PTGR1, PTPRJ, RAB31, RAB39B, RAB3GAP2, RAD51AP1, RALGDS, RBPJL, RINT1, RNASE4, RNF128, RPL10L, RPS5, RUVBL2, S100A4, S100A6, S100A8, SAA4, SAMD9, SCARB1, SCG5, SCRN1, SCYL1, SERPINI2, SH3GLB2, SI, SKIC3, SLC10A4, SLC25A5, SLC3A1, SLC7A8, SLITRK1, SMC2, SMC6, SMPX, SNRK, SNRNP35, SP5, SPMIP6, SPPL2B, SSB, SYNDIG1, TBX5, TCF7, TDO2, TECPR2, TFPI, TKT, TNNI2, TOP1, TOX, TPM2, TRAF3IP3, TRIM68, TRO, VCX3A, VIM, VPS13C, VSNL1, VWF, ZAP70, ZER1, ZNF205, ZNF217, ZNF503, ZNF71

Column: 1471-2164-14-110-S3.xls-Contextual_Gene_Set_Ref_Can-WIRE
Caption: to immune systems, as the 10 most statistically significant annotations are listed in Table **3**  Additional file 3supplementary_data.xls, 3406K  Click here for file
Genes (201): ABAT, ABCC5, ACTB, ADAM28, ADIRF, AFF1, AKT2, AOC3, ARHGDIB, AS3MT, ASS1, ATP9B, BAG2, BAIAP2, BAZ1A, BICD2, BLOC1S6, C1S, CA3, CAMK2G, CAPNS1, CCDC80, CCDC88A, CCN5, CCT2, CD69, CD8B, CDC45, CDCA2, CDH16, CDO1, CEBPB, CEL, CELA2B, CELA3A, CFAP53, CHEK2, CHGB, CHST3, CITED4, CLU, CLUL1, COMMD10, COPG1, CORO6, COX5A, CUL1, DAPK1, DAPK3, DDX3X, DEFB126, DPYSL4, EDIL3, EGR4, ENPP2, ETNPPL, F11R, FBLN2, FDCSP, FIGLA, FOSL1, FOXA1, FURIN, GAD2, GALNTL5, GAPDH, GATA1, GATA6, GBX2, GCDH, GGH, GIMAP1, GLIPR1, GNG13, GPRASP1, GREM1, GRID1, GSTA1, H2AX, HERC2, HLA-A, HLA-B, HLA-DRA, HLA-DRB5, HLA-G, HOXA7, HOXA9, HSD17B1, HSPA13, HSPA1A, ID2, IER5, IFI27, IGF2R, IL22RA1, ILDR1, IRX4, ITGA7, ITM2A, JCHAIN, KIDINS220, KIR2DL2, KLK8, KNTC1, LAMB3, LDHB, LIG1, LIPE, LMO2, LMX1B, LOX, LTBP3, MCC, MIA, MID1, MID1IP1, MLANA, MND1, MRPL50, MT2A, MYCBPAP, MYH7, NAP1L3, NDOR1, NOSTRIN, NRP2, NRXN3, NYX, OGDHL, PAK1IP1, PCDHB12, PDCL, PDPK1, PENK, PHLDA2, PI16, PIP5K1C, PKP3, PLAAT1, PLAAT3, PLAT, PLEKHA6, PLK4, PLPPR4, PPARG, PPP1R12B, PRDX5, PRKAR2B, PRSS3, PRSS8, PTPN12, RAB39B, RAI1, RBPJL, RCAN1, REEP6, REG1A, RFX6, RHOH, RIF1, RINT1, ROPN1L, RPS3, RPS9, RRM2, SARDH, SC5D, SCG3, SCG5, SCP2, SCYL1, SELE, SKIC3, SLC19A2, SLCO1B1, SLITRK1, SLITRK6, SMC6, SMPDL3A, SMYD1, SOCS3, SPP2, STATH, SVIL, SYN1, TGFB1I1, TNNC2, TSEN15, TSPAN6, TSPYL2, TUBAL3, TUBB6, TUBGCP2, TUFM, TYRP1, USP3, VCX2, WDHD1, WNK2, XIRP2, ZAP70

Column: 1471-2164-14-110-S3.xls-Contextual_Gene_Set_Ref_Can-SPACA3
Caption: to immune systems, as the 10 most statistically significant annotations are listed in Table **3**  Additional file 3supplementary_data.xls, 3406K  Click here for file
Genes (192): ACOX3, ADAM28, AIF1, AMBP, AQP1, ASMTL, ATOH8, ATP6V0C, ATP6V0D2, ATP6V1G3, AUP1, AVPR1A, BAZ1A, BRD4, BSPRY, BTG1, C1R, C1S, CALML3, CASQ2, CAV1, CCDC88A, CD3D, CD69, CD8B, CD9, CDO1, CEBPD, CEBPE, CEND1, CENPF, CFAP206, CIMIP1, CLCA1, CLEC3B, CLIP4, CLUL1, COL6A1, COX5A, CPA6, CREM, CXXC4, DAGLA, DLGAP3, DMP1, DNAJC10, DPEP1, DPP7, DSTYK, DUX4, ECRG4, ELAVL3, ELP2, EYA4, FAM43A, FBLN1, FHL2, FLNA, FOXA1, FOXD1, FOXJ1, FOXL2, GBX2, GCDH, GPX4, HLA-A, HLA-C, HLA-DPA1, HLA-DQB1, HMGN5, HNRNPA3, HNRNPH2, HS3ST1, HSD17B11, HSPA13, HTRA1, IER2, IFI27, IFIT1, IGFBP4, IL26, IMPA2, INF2, ITIH5, ITM2A, JAKMIP1, KCNMB4, KIFC1, KIR2DL2, KITLG, KRTDAP, LACRT, LARP4B, LARP7, LCE5A, LCP2, LGALS1, LOX, LRP8, LRRC20, LY6D, LY75, MFRP, MIA, MIEF2, MLANA, MPP1, MS4A12, MT1H, MT2A, MUC1, MUC15, MUCL3, NAP1L3, NMNAT2, NOB1, NQO1, NR4A1, NRXN3, OPHN1, OSR1, PAK1IP1, PBK, PCBP3, PCDHB12, PCLAF, PCYT2, PDCD5, PDGFRB, PDZK1, PEMT, PENK, PLEKHA1, PLEKHA4, PPM1K, PRKAR1A, PRSS50, PSAT1, PSMB8, PTPRE, QDPR, QPCT, RAB3C, RABGAP1L, REG4, RGSL1, RINT1, RNASET2, RNF130, RPP25, RYR1, SAMD9L, SAXO1, SCEL, SCRG1, SERPINC1, SERPINE2, SI, SKIC3, SLC16A3, SLC24A3, SLITRK1, SMC6, SOCS3, SOX21, SPSB3, ST3GAL6, SYT13, TAFA5, TARP, TEX11, TFRC, TGFA, TLR7, TLR8, TMEM45A, TNFRSF11B, TNNI3, TP63, TPSAB1, TRIB2, TRIM47, TSPAN6, UHRF1, USP12, VNN1, WDHD1, ZAP70, ZEB2, ZNF12, ZNF175, ZZZ3

Column: 1471-2164-14-110-S3.xls-Contextual_Gene_Set_Ref_Can-GOR
Caption: to immune systems, as the 10 most statistically significant annotations are listed in Table **3**  Additional file 3supplementary_data.xls, 3406K  Click here for file
Genes (185): ABCA5, ABCB5, ACOX3, ACP3, ACTL6B, ACTN2, ADAM30, AGR2, AHCY, AHNAK, ALDOB, ANKRD35, ANTXR2, ANXA2, AOC3, APBB1IP, AQP1, ARHGAP18, ARHGAP25, ARHGAP28, ASB17, ATP6V1C2, BAZ1A, BCL6, BHLHE41, C2, CABIN1, CALML5, CCN5, CD48, CDH24, CFAP53, CFL2, CHGA, CLEC4A, COL6A1, COLEC11, CPB1, CYP2C8, DENND5A, DERPC, DRC11, DYNC2I2, EDIL3, ENPP2, EVI5, F13A1, F2R, FBXL16, FGD3, FREM1, FTH1, FUNDC2, FXYD2, GBX2, GDF2, GIMAP1, GOLT1A, GPM6B, GPR156, GSDMA, GSTA1, GSTP1, GZMK, H1-5, HLA-B, HLA-DRB5, HLA-F, HNRNPL, HOXA9, HOXD3, HSD17B11, HSPB3, IFI27, IL1RAP, IRX5, ITPKB, JAG1, JCHAIN, KIFC1, KLK10, KRT5, KRT7, LAMP3, LGALS1, LGI1, LIPF, LOX, LY96, MAP3K10, MATN3, MED16, MFRP, MIA, MIEF2, MLANA, MLLT3, MSMB, MT1G, MT1X, MYH6, MYL9, NETO2, NOMO1, NR2F2, NR4A3, NRP2, NUCB2, OGN, PBK, PCDH10, PDE1A, PER2, PERP, PFDN5, PHB1, PIGR, PIP, PLA2G12B, PLAAT1, PLCE1, PMEL, PMP22, POU3F2, PPL, PPP1R12B, PREX1, PRKCSH, PRNP, PSD3, PTPRJ, PURB, RAB27A, RAB5IF, RAPGEF5, RARA, RARRES2, RASD1, RGMA, RHCE, RINT1, RIT1, RPL10L, RPTOR, RUNX3, S100A11, SAA1, SCP2, SCRG1, SERPINA10, SERPINC1, SERPING1, SESN1, SKIC3, SLC22A3, SMARCA5, SMC6, SMPX, SNRPE, SOX4, SPATS2L, SPRR1A, SPRR2B, SRRM1, SYNDIG1, SYNGR1, SYT4, SYT5, TAC1, TBC1D14, TFF3, THEMIS2, TMEM38A, TRAF3IP3, TRIM63, TTK, TXNDC17, USF2, VCX3B, WDHD1, WDR91, WIF1, ZDHHC11, ZDHHC22, ZNF711

Column: 1471-2164-14-110-S3.xls-Contextual_Gene_Set_Ref_Can-SIX3
Caption: to immune systems, as the 10 most statistically significant annotations are listed in Table **3**  Additional file 3supplementary_data.xls, 3406K  Click here for file
Genes (180): ABAT, ABCA13, ABR, ACHE, ADAMTS14, ADH1A, ANLN, ANXA10, AQP1, ARID1A, ASZ1, ATAD3B, ATF3, ATP6V1E2, BAZ1A, BCL2A1, BEST1, BPIFA1, BPIFB1, BRD4, C1QB, CA3, CALML5, CAMK2B, CCAR2, CCDC7, CCDC88A, CD2, CD69, CDC42SE2, CDH22, CEBPB, CEP15, CHGA, CHST15, CLK3, CNN3, CNOT4, COL6A1, COX7A1, CPNE4, CPSF3, CPT1B, CRISP1, CRYAA, CSAG2, CXCL10, CXCL12, CXCL5, CYP4A11, CYRIB, DACT1, DAZAP1, DDC, DPP7, DPT, DRC11, DRC2, ECI2, ELAVL3, ERBB4, EREG, FBLN2, FBXL4, FGF10, FGL1, FJX1, FREM1, FTL, FURIN, FUT3, GBP4, GCG, GCNT3, GDAP1, GGH, GNG11, GPATCH3, GPRASP1, HGD, HMGN5, HOMER1, HOXB6, HSD17B11, HSD17B6, HSPA13, HTR1A, ID3, IFI27, IGF2BP1, IGFBP6, IL33R, IL7, KCTD17, KIR2DL2, KLF16, KLK11, LEFTY2, LGALS1, LIMD1, LOX, LRP1, MAOA, MEF2C, MEIS2, MGAT4C, MIA, MLANA, MT1X, MT3, MYEF2, MYH4, NEIL3, NKX3-2, NR1I2, NRAP, NUP58, NYX, OVGP1, PACSIN1, PAX4, PCSK4, PDGFRA, PDGFRB, PHF20, PLA2G4A, PLAAT5, PRB3, PROS1, PRRX2, PTP4A1, PYGL, RAC2, RARRES2, RASSF2, RBMY1B, RDX, RFX6, RGS5, RINT1, RNF115, RPL29, RPS19, RYR2, S100A6, SACK1D, SACS, SCCPDH, SCG3, SCRN1, SKIC3, SLC9A9, SLC9D1, SLITRK1, SMC6, SMPDL3A, SNX1, SORL1, SP5, SPACA3, SPCS1, TBC1D14, TENT5B, TGM7, TMED6, TNFRSF11B, TNFSF12, TNKS, TNS1, TOP2A, TOPORS, TSHZ3, TSN, TTK, TTN, USP1, UTP20, VAMP8, WDHD1, WNT3A

Column: 1471-2164-14-110-S3.xls-Contextual_Gene_Set_Ref_Can-LCE2C
Caption: to immune systems, as the 10 most statistically significant annotations are listed in Table **3**  Additional file 3supplementary_data.xls, 3406K  Click here for file
Genes (182): A2M, ABCA2, ACOT7, ACTN2, ADAM2, ADGRG1, ADRA2B, AFP, AGRP, AMPD1, ANXA4, AP1B1, APCDD1, APOBEC3C, APOE, ASPM, ATP4A, ATP6V1C2, AVPR2, BAZ1A, BCAN, BHLHE41, BNC1, C1QA, CCDC197, CCL4, CD69, CDC27, CDT1, CEBPE, CEL, CHRM3, CITED4, CKB, CLEC14A, CLEC5A, CLUL1, CNOT4, COL4A2, COL8A1, CPSF1, CRTC1, CRYAA, CTRB1, CUL1, CX3CR1, CYP2J2, DMD, DMXL1, DPP7, DVL2, DZIP1L, ECHDC3, EIF4EBP2, ELAVL1, EPAS1, ERRFI1, F13A1, FAM107B, FBXL4, FDCSP, FGF13, FOXL2, FXYD1, GATA6, GATD3, GDF2, GPD1, GPRASP1, H3C14, H3C4, HERC3, HMGN5, HMOX1, HOMER1, HS6ST2, HSD17B2, HSPA13, HTR2C, IFI27, IGFBP5, IL38, IMPACT, ISL1, ITIH5, KLF5, KLHL2, LBP, LDHAL6A, LGALS12, LIPE, LMNA, LOX, LOXL2, LSM4, MAOA, MARCO, MIEF2, MLANA, MRPS27, MT1H, MTFR2, NAP1L3, NDUFB3, NEB, NKAIN4, NKX3-1, NMI, NOL8, NR2F2, OGN, OR5F1, PABPC3, PALMD, PANX3, PCDH12, PCDHB9, PCSK4, PDGFRA, PDLIM3, PEX19, PHF13, PIR, PLCE1, PLK4, PON3, PPEF2, PPP6R1, PRB3, PRKCSH, PRR4, PRSS16, PRSS50, RAB31, RACK1, RBMS1, RHOBTB3, RHOH, RINT1, RNF5, RPL39, RPLP2, RRM2, RUNX1T1, S100A1, S100A2, SAA4, SIX3, SKIC3, SLC25A37, SLC32A1, SLC39A14, SMC6, SMPD3, SPACA3, SPEG, SPIN2B, SPP2, SQLE, SRSF2, ST8SIA2, SULF2, SYNC, SYT4, TNNC2, TNXB, TOX3, TRAF3IP3, TREM2, TRPS1, TUBA1C, UGT2B11, UPK1B, USP3, VCX3B, VSIG4, WDHD1, WNK2, WSB1, XIAP, ZCCHC12, ZG16

Column: 1471-2164-14-110-S3.xls-Contextual_Gene_Set_Ref_Can-MYOD1
Caption: to immune systems, as the 10 most statistically significant annotations are listed in Table **3**  Additional file 3supplementary_data.xls, 3406K  Click here for file
Genes (165): ABHD8, ACTA1, ACTB, ACYP2, ADAMTS16, ADGRV1, ADSS2, AIF1, AMD1, ANO1, AQP1, ARHGAP33, BAZ1A, BCAP29, C14orf132, C1QC, CACNA1B, CAMK2B, CCDC7, CCDC88A, CCN4, CD247, CD44, CEP15, CEP170B, CEP55, CHRNA10, CHRNA3, CLBA1, CLCA4, CLDN10, COL17A1, COL6A1, COL6A2, CORO1B, CPSF1, CPSF3, CPT1B, CSGALNACT2, CXCL1, CXCL11, DEFB1, DEFB126, DHRS2, DPP7, DRD4, DVL1, EGF, EGR4, EID1, EMILIN2, ERRFI1, ETS1, EYA4, FAM209B, FBLN1, FBP2, FCRLA, FDX1, FGD3, FMOD, FRAS1, FREM1, FST, FUBP1, GATA1, GATA3, GBP4, GCKR, GFPT2, GREM2, H2AC8, HLA-DQB1, HMGN5, HOXC6, HRH1, HSD17B3, HYDIN, IFI27, INSIG1, INSL3, IRS1, JAM2, KCNH4, KIF2B, KLHL13, KLK11, LCN12, LGALS3BP, LMAN2L, LOX, LTBP1, LY6D, MAL2, MGST1, MLANA, MMP28, MRPL44, MT1B, MT1X, MYH4, NAIP, NAP1L3, NCOA5, NEDD4L, NFIL3, NKX6-2, NOP56, NRSN1, NRXN3, NUCB1, P2RY2, PABPC1, PALS1, PCP4, PDGFRA, PFN4, PHF3, PLAAT1, PLEKHA4, PLP1, POLH, PPM1K, PRSS16, PRXL2A, PTGR1, PTN, RAPGEF3, RBP7, REG1B, RFC2, RGSL1, RHOH, RINT1, SAA4, SALL1, SART1, SCAF4, SCCPDH, SCML4, SCRG1, SEC23A, SEPHS2, SERTAD2, SESTD1, SIGLEC6, SKIC3, SLC25A18, SLC3A1, SLC7A10, SLC7A8, SNRK, SPRR2B, SPTLC1, STMN1, SYNPO, TENT4B, TMCC3, TNFSF13B, TSPAN7, USP3, USP4, VCX3B, VGLL3, ZCCHC24

Column: 1471-2164-14-110-S3.xls-Contextual_Gene_Set_Ref_Can-LGALS12
Caption: to immune systems, as the 10 most statistically significant annotations are listed in Table **3**  Additional file 3supplementary_data.xls, 3406K  Click here for file
Genes (160): ABCB1, ACTB, ACTC1, ADSS2, AKR1B10, ANXA1, APOBEC3C, AQP1, AQP3, ARHGAP45, ATP5F1A, ATP6V0A4, ATP6V1C2, BNC1, BOK, BTNL8, C1orf116, C2CD5, C8G, C9orf78, CACNB1, CAPS, CAPZA3, CCDC197, CCDC88A, CD164, CD33, CD48, CENPU, CGB1, CHCHD4, CHST7, CHST9, CLDN22, CLDN8, CLEC14A, CLINT1, CLTRN, COMMD8, COX6A2, CPA5, CTPS1, CTRB1, CXCL9, CYP4F3, DCTN3, DDC, DEAF1, DPP7, DRC2, DSPP, DVL1, EDN1, ENPP2, ERMN, EWSR1, FAM171B, FGF13, FLNA, GABRP, GAS2L1, GDF2, GLCCI1, GNG13, GRHL1, HCLS1, HECA, HERC3, HLA-DRB5, HMGN5, HSD3B2, HSPA13, IGFBP7, INPP5A, ISG15, ITGA7, JAM2, KCNC1, KRT6C, KRT7, LDB2, LRP10, LYZ, MAMDC2, MCM4, MCTP1, MLANA, MSN, MT1E, MTCH2, MYH7, NEK2, NEUROG3, NMI, NOD2, NR2F2, NSA2, NUCB2, NUDT2, OGDHL, OR9A4, PDE2A, PDHA1, PGLYRP2, PHACTR3, PHLDA2, PLAAT1, PLEKHA6, PLEKHA8, PLPPR4, PLXNA2, PMP22, PPL, PRB1, PRDX3, PRM3, PROCR, PTGER3, QTRT2, RAB11FIP5, RAD23A, RBM24, RBP1, RHOH, RNF135, RNF17, RYK, S100A4, SACK1D, SCML4, SENP2, SEPTIN7, SERTAD4, SKIC3, SLC25A23, SMAD5, SMC6, SMPD1, SMPX, SOX4, SPEG, TCAP, TENT2, TMC5, TMCC3, TMED6, TPM2, TSGA10, TSPYL5, TTK, TUBB3, USP3, VAV1, VGF, VPS41, WDR3, YWHAZ, ZNF23, ZNF268, ZZZ3

Column: 1471-2164-14-110-S3.xls-Contextual_Gene_Set_Ref_Can-SPATA3
Caption: to immune systems, as the 10 most statistically significant annotations are listed in Table **3**  Additional file 3supplementary_data.xls, 3406K  Click here for file
Genes (157): ABCA13, ABCA6, ABI3BP, ADCK5, ADTRP, AFF1, AFM, AFP, AKAP4, APCDD1, APTX, AR, ARG1, ARL6IP5, ATR, AVIL, B2M, BCL10, BEX2, BLOC1S6, BOD1L2, C2orf15, CA3, CABIN1, CATSPERB, CBR3, CBX7, CCDC136, CCDC80, CCDC88A, CCM2L, CCNC, CD69, CD9, CDK10, CDK2AP2, CELA3A, CHCHD6, CHTF18, CLGN, COL4A4, COLEC11, CPSF3, CRABP1, CRISP1, CST5, CTSV, CYC1, DEF6, DEFA3, DMBT1, DMGDH, DMKN, DMP1, EDDM3A, ELAPOR1, ERBB2, EZR, F2R, FBXO9, FLT3LG, FOXP2, GANAB, GBX2, GLRB, GNAS, GP6, H4C3, HCN3, HGFAC, HMGN1, HMGN5, HOXB8, HSPA13, HSPA1A, IFT54, IGFBP4, IL6, INPP5J, ITIH3, KLHL24, LMO2, LTF, LYN, MAGEB4, MBNL2, MFSD1, MIA, MLANA, MPZL1, MRTFB, MS4A12, MT1X, MT2A, MYC, MYT1, NAP1L2, NCBP1, NCR1, NKX3-2, NMB, NMI, NPLOC4, NR0B1, NRXN3, NUDT11, NUP88, OSBPL1A, OSR1, PCDHB5, PCSK4, PDZK1IP1, PER2, PHF3, PHKA1, PLPP3, PMP22, PPP1R12B, PRB1, PRB4, PRKAR1A, PYGL, RAB7B, RASL12, REEP6, RHOH, RPP25, RTKN2, SCRIB, SELE, SHCBP1L, SHPRH, SKIC3, SLC5A10, SMR3B, SNRK, SNRPD1, SPACA3, SRP72, SSX5, STMN1, SURF6, TBCD, TCEA2, TKT, TMC5, TNNI3, TOPORS, TPSAB1, TRIM41, TSPAN8, UPF2, WNT5A, XAGE3, ZCCHC24, ZFAND3, ZFP36L1

Column: 1471-2164-14-110-S3.xls-Contextual_Gene_Set_Ref_Can-FIBCD1
Caption: to immune systems, as the 10 most statistically significant annotations are listed in Table **3**  Additional file 3supplementary_data.xls, 3406K  Click here for file
Genes (164): ACO1, ACOX3, ACTA2, ACTR2, ADAM30, ADAMDEC1, AGRP, AKAP14, ANGPT4, ANKRD23, APOH, APOL3, ASS1, ATAD3B, AZI2, BATF, CACNA1B, CACNG6, CCT6A, CD69, CDH18, CEBPD, CHST13, CHST9, CLDN7, CLEC4M, CLEC5A, CLIP4, COL4A6, COL6A2, COX17, CPS1, CSAG2, CYP2C8, CYP3A4, DCAF11, DEAF1, DHRS9, DNAH17, DNAJB6, DTYMK, EID1, ELL2, F13A1, F2, F9, FAM217A, FBLN5, FLRT2, FOXC1, FURIN, FZD9, GABRE, GCLM, GOLGA4, GPR132, GPR153, HERC3, HOXD10, HSD17B2, HSD17B6, HSPA13, HTRA1, HTRA3, IL26, INKA1, ISLR, ITGB1BP2, JPT2, KCNQ1, KCTD12, KLC3, LAMB3, LAPTM5, LDHB, LMCD1, MAFB, MAGEA2B, MARVELD1, MCM4, MGLL, MIEN1, MLANA, MRPL47, MT1G, NAP1L3, NCS1, NEB, NEBL, NELFB, NMI, NPC2, NQO1, NT5DC1, PARM1, PARP12, PDCL, PDZRN3, PEX3, PHF3, PHF6, PHF8, PHLDA3, POGZ, POU3F2, PPP6C, PRH2, PRSS23, PRSS8, RAB3D, RASD1, RBPMS, RFK, RGCC, RGS10, RHOH, RHPN1, RIPK2, RPS6KA2, RYK, S1PR2, SCG5, SCGB1C1, SDCBP, SDR42E1, SEC23A, SEC61B, SENP2, SFRP5, SFTPA2, SKIC3, SLC43A3, SMC6, SMIM3, SMR3A, SNAP25, SP1, SP5, SSX2IP, STAT5A, STMN2, SULT1E1, SYNGR1, TCERG1L, TFAP2B, TGFBR3, TMEM190, TNFRSF14, TOB1, TPM3, TREM1, TSPAN15, TSPYL2, TUFM, UBAC1, UBE2M, UNC5CL, USP44, ZDHHC15, ZFP36, ZNF268, ZNF483, ZNF529, ZNF536

Column: 1471-2164-14-110-S3.xls-Contextual_Gene_Set_Ref_Can-RASD2
Caption: to immune systems, as the 10 most statistically significant annotations are listed in Table **3**  Additional file 3supplementary_data.xls, 3406K  Click here for file
Genes (162): ABCA8, ADGRG2, APBB1IP, APOBEC3B, APOBEC3C, BACH1, BCO2, BTG3, C1QC, CACNA1D, CALB1, CALML5, CAST, CBX7, CCDC136, CCDC197, CCDC88A, CCT8, CDCA8, CFAP43, CFHR1, CHD2, CLTB, COX7B2, CPS1, CRKL, CRTC3, CRYAA, CST1, CST4, CXCL11, CYP1B1, CYP26B1, CYP7B1, DCDC2, DEFB126, DIRAS3, DKK1, DNER, DPP7, DRD1, DSPP, EPSTI1, FGA, FGFR1, FOSB, FOXA1, FRZB, GAPDH, GBX2, GCSH, GDF10, GET4, GOLGA4, HLA-B, HLA-DRB4, HOOK2, IGF1, IL6ST, ITIH3, KCNMB4, KRT23, KRTDAP, LATS1, LGALS4, LGI1, LIMS2, LMO2, LMOD3, LYAR, MAGEA3, MAOB, MARVELD1, MAT2A, ME2, MED24, MFSD12, MLANA, MRAS, MRPS16, MSLN, MSMB, MT2A, MYH1, MYO10, MYO18B, NELFB, NMI, NR1I2, NRP2, NUP133, OR2G3, OR2T5, P2RX1, PAGE1, PAGE5, PBK, PCK1, PDE4C, PER2, PFN2, PHF8, PIP, PLA2G12B, PLAAT1, PLAC8, PLXNB3, POU6F1, PPARG, PPP1R36, PRKAR1A, PRODH2, PRSS2, PTOV1, QPCT, RAB21, RAB40C, RGS13, RHOBTB3, RHOH, RLBP1, ROR2, RYR1, SC5D, SCEL, SESTD1, SGCD, SIGLEC9, SKIC3, SLC37A4, SLC39A10, SLN, SNCA, SOCS3, SPTLC1, SRRM1, SRSF11, SS18L1, STARD10, STK11, STYK1, TAF11, TCEA3, TECPR2, TENT2, TENT5C, TMED6, TNFRSF11B, TOX, TRIP13, TSHZ3, TSPAN7, TTYH1, TYROBP, UBE2M, UBXN4, VTN, WNT5B, ZFP36, ZNF462, ZNF516, ZZZ3

Column: 1471-2164-14-110-S3.xls-Contextual_Gene_Set_Ref_Can-GPR3
Caption: to immune systems, as the 10 most statistically significant annotations are listed in Table **3**  Additional file 3supplementary_data.xls, 3406K  Click here for file
Genes (159): ACTA1, ADSS1, AGL, AGMAT, AHSA1, APBB1IP, AQP1, ARPC5, ARSL, ATP1B1, ATP5PF, ATR, BANP, BATF, BEST1, BNC1, BTG1, CABLES1, CCNB2, CCNL1, CCT6A, CCT8L2, CD69, CDH24, CEND1, CKMT2, CLBA1, COL10A1, COL4A6, CTLA4, CYB5A, CYP4F3, DRC2, DTWD1, DUSP15, ECE2, EID1, EPHA10, EPS8L2, EVI5, F11R, F2R, FAM24B, FGF9, FOXF2, GAPDH, GDF10, GIMAP1, GIMAP7, GPR157, GRIK4, GRIN1, GSTP1, HBA2, HEPH, HLA-C, HLA-DRB5, HOXD3, HS3ST3A1, IGF2BP1, IGFBP4, INF2, IPO5, JTB, KANK2, KCNIP1, KCNK10, KCTD5, KLF5, KLK12, KLK5, LAPTM4A, LIG1, LMO2, LUC7L3, MASP2, MECOM, MEIS2, MIEN1, MLANA, MMP28, MOBP, MRPL40, MUC6, MYH15, MYH9, MYL1, MYT1, NAPSA, NASP, NEK1, NFIB, NGFR, NPB, NRGN, NTMT1, ORM1, OXCT2, PCDH19, PHB1, PHYHIP, PIP, PKP1, PNISR, PPARA, PPP6R3, PRB3, PRKAG2, PRNP, RAB11FIP5, RAPH1, RASEF, RBBP6, RBM6, RCN2, RFX2, RIT2, RPL22, RPS12, RRAD, RUNX3, SC5D, SCCPDH, SCG5, SERPINA6, SH3GLB2, SH3PXD2A, SIM2, SKIC3, SLA, SLC20A1, SLC25A22, SLC25A37, SLC4A3, SLC7A13, SLIT2, STX1B, SYNPR, TAP1, TDRD7, TEX264, TFF2, TFF3, TGFBI, THAP10, TNS4, TOPORS, TPD52L1, TPSAB1, TRAF5, TSPYL5, TTK, TUBAL3, TVP23B, U2AF2, USP15, WWC1, ZBTB20, ZZZ3

Column: 1471-2164-14-110-S3.xls-Contextual_Gene_Set_Ref_Can-RIT2
Caption: to immune systems, as the 10 most statistically significant annotations are listed in Table **3**  Additional file 3supplementary_data.xls, 3406K  Click here for file
Genes (152): AGER, ALDH7A1, ALOX5AP, ANKK1, APEH, ARHGAP6, ARMCX3, ASB10, ATP4A, ATR, BEX2, BRCA1, C6orf118, CACNA1B, CALCR, CAPZA3, CCL23, CCS, CD7, CDC42SE1, CDKN1C, CEP15, CKLF, CMTM3, COL25A1, COL8A2, CPXM1, CRISP1, CRMP1, CRYBA2, CSRP2, CUX2, CYP20A1, DEF6, DENND2A, DMD, DNAI2, EAF2, EGR4, EIF1AY, F5, F8, F9, FBLN1, FCGR2B, FCRLA, FIGLA, FLOT1, FLRT3, FOXA1, FZD9, GAPDH, GATA6, GIMAP2, GNB2, GSDMA, HLA-A, HLA-E, HMOX1, HNRNPAB, HSPA13, HTRA3, IER2, IL1R2, IL3, IMPA2, ITGBL1, KCTD8, KLF5, KLK2, KRT6C, LIMD1, LMO2, LTBP3, LY6H, MAGEA2B, MBOAT2, MKI67, MLANA, MLF1, MS4A12, MT1X, MUC1, MYH15, MYT1, N4BP2L1, NDRG1, NDUFA13, NDUFB8, NGFR, NIPSNAP3B, NMB, NMI, NOP56, NUP107, OSBPL8, OSR2, PARP10, PDZD8, PFN2, PGK2, PGM3, PIP4K2A, PLEKHB1, PLS3, PLXNA2, PRKAR1A, PTP4A1, PYCR2, RAB40C, RBM24, RBPJL, RGPD8, RGS2, RHOH, S100A6, SAA4, SEMA3A, SETD2, SHCBP1L, SKIC3, SLC2A12, SLC36A4, SLIT3, SMARCAD1, SMARCB1, SOX9, SP2, ST3GAL6, STK11, STX7, SYT4, TAF6, TFAP2B, TIMD4, TM9SF2, TOR1A, TPCN2, TRAF3IP3, TSEN15, UBB, UCN3, VIM, VPS41, WNK2, WSB2, YWHAH, ZFAND3, ZNF146, ZNF268, ZNF92, ZZZ3

Column: 1471-2164-14-110-S3.xls-Contextual_Gene_Set_Ref_Can-KIAA1193
Caption: to immune systems, as the 10 most statistically significant annotations are listed in Table **3**  Additional file 3supplementary_data.xls, 3406K  Click here for file
Genes (157): ACAT2, ADGRE3, ADGRG1, AGXT2, AKT2, ARHGEF39, ATP1B1, ATR, BATF, BBC3, BBX, BEX2, BIRC2, BIRC5, BMP7, CALM2, CAPZA2, CATSPERT, CAV1, CBLN4, CCAR1, CCDC88A, CD151, CD69, CDK2AP2, CFAP206, CHST6, CLDN8, CLTB, CMTM1, COIL, COL13A1, CPEB4, CPS1, CRB1, CRYAA, CUL1, CYP2A6, DNALI1, DUSP5, EMILIN2, EXOC7, FAM209B, FGG, FUNDC2, FURIN, GFAP, GINS2, GMFG, GREM2, HABP4, HAUS3, HDAC11, HEXB, HEYL, HR, HRK, HSD17B13, HSPA13, IFI16, IFNLR1, IL27, IL38, ITM2C, KCNAB2, KCNH2, KIR2DL2, KLF6, KNL1, KRT6C, LGALS3, LMO2, LYVE1, MAFB, MGAT2, MGP, MLANA, MSH5, MT1H, MYH2, NAP1L1, NAP1L5, NDUFB8, NETO1, NFE2, NYX, OR1J1, OSM, OTUD7A, PABPC3, PAICS, PERP, PFN2, PGC, PHF11, PHF8, PLA2G12B, PLAC8, PLCB4, PLPP3, PPM1K, PPP2R3C, PRB3, PRDX1, PRKAR1A, PSMB9, PTH, PTPN3, PUS3, RASA2, RBBP8, RBFOX1, RDH11, REG4, RGMA, RHBDL2, RPL17, RPL30, RTP4, S100A16, SACS, SCGB3A1, SEC11C, SERPINA9, SERPINB4, SERPING1, SF3B1, SGCB, SKIC3, SLC16A7, SLC2A1, SLC75A1, SLURP1, SMC6, SNRNP70, SP100, SPACA3, SPMIP6, SRFBP1, SYTL1, TAGLN3, TCN1, TGM1, TGM7, TNFSF11, TRAF4, TSHZ3, TSPAN15, VEPH1, VPS11, WIF1, WNT10A, XPNPEP1, ZAP70, ZNF304, ZNF365, ZZZ3

Column: 1471-2164-14-110-S3.xls-Contextual_Gene_Set_Ref_Can-NM_001017990
Caption: to immune systems, as the 10 most statistically significant annotations are listed in Table **3**  Additional file 3supplementary_data.xls, 3406K  Click here for file
Genes (149): AASS, ABCA13, ACOT11, ACTN2, ADAMTS14, AGAP3, AHR, AKT2, ANAPC16, ATP6V1C2, BAG2, BECN1, BPIFA2, CABLES1, CARTPT, CD33, CD9, CDH18, CDKN3, CDT1, CEBPZ, CHRDL2, CORO6, CPS1, CRB1, CREB3L2, CSGALNACT1, CSTA, DCANP1, DDX18, DEAF1, DHCR24, DLG2, DSPP, DUSP8, DYNC1LI1, ENO3, EPPK1, EREG, ESRRG, FASLG, FBP1, FBXO17, FJX1, GATA1, GET4, GID8, GNG11, GPR35, GPRASP1, GPRC5A, GSTP1, HLA-DPB1, HS3ST1, HS6ST2, HSD17B13, HSPA13, IGF2BP2, IGFALS, IL13RA2, JAM2, KBTBD7, KCNH6, KIAA0513, KLHL6, KRT26, LMO2, LRP12, LY6H, LY96, MAF1, MAGEA3, MARVELD1, MED7, MIA, MICAL1, MIER2, MLANA, MPZL1, MRPL13, MRPL52, MUCL3, MYBL1, MYBPH, MYL1, MYL6B, MYOZ2, NEK9, NFIB, NPRL3, NR4A1, OSR2, PAK6, PCDH11Y, PCK2, PDCL, PHF3, PHKA1, PITX3, PLXNA2, POLG2, POU6F1, PPIL6, PPP1R1A, PRB3, PRKCI, PSMB5, RAMP1, RPL31, RUNX3, SAA4, SACS, SCGB1C1, SDF2L1, SEMA3B, SERPINB1, SLC24A3, SNAPIN, SNTG2, SNX17, SOX11, SS18L1, SSBP3, STK26, SYTL1, TBC1D14, TBC1D16, TCEAL9, TERT, THG1L, TLE4, TREX1, TRIP13, TRPV6, TSPYL2, TTF2, TUBB1, TUT4, VAMP4, VIM, WFIKKN2, ZAP70, ZDHHC22, ZMAT1, ZNF23, ZNF268, ZNF578, ZNF92, ZZZ3

Column: 1471-2164-14-110-S3.xls-Contextual_Gene_Set_Ref_Can-LOC149018
Caption: to immune systems, as the 10 most statistically significant annotations are listed in Table **3**  Additional file 3supplementary_data.xls, 3406K  Click here for file
Genes (145): A2M, ACAA2, AFG1L, ANTXR2, APOA2, ARHGDIB, ARL1, ATAD2, ATL1, ATP1B1, ATP5MC3, ATP7A, BICD1, BMP7, BRD3, CA12, CABIN1, CACNG3, CCDC88A, CCK, CCL3, CCL7, CCND2, CD69, CD74, CDC6, CDH18, CENPA, CLCN7, CLEC4D, COPS4, CPM, CPS1, CRB3, CRISPLD1, CSTA, CXXC1, CYTH3, DAZAP1, DDX18, DLGAP5, DLX4, DNAJA4, DRD1, DUSP7, EFNB2, EGR4, EIF6, EMP2, EPS8, ESRRA, FANCA, FLT3LG, FOXA1, FZD9, GAA, GABRA4, GFOD1, GPR152, GRIK4, GRIN3B, GSDMA, IGF2BP1, IGF2R, IRF2BP2, KCNMB4, KCNT1, KLF1, KLF6, KLRC2, KRT13, KRT6B, L3MBTL1, LIMS3, LMO1, LMO2, MAF1, MAGEA3, MAP3K20, MED18, MGAT2, MLANA, MRPL47, MSMB, NANS, NCBP1, NLRP3, NME5, NPB, OLFML3, OSBPL6, OXCT2, PCDHB3, PCDHB9, PIGW, PIK3R1, PIR, PITPNB, PLAAT5, PLCB2, PLPP5, POM121, PPP1R12B, PRB1, PSMA2, RAC2, RCVRN, REEP6, RIOK3, RPL23, RPL39, RSRP1, SAA4, SDHAF4, SEC11C, SGCB, SI, SIRPA, SIX6, SLC22A3, SLC32A1, SLIRP, SP1, SPRY2, SRPX2, SRSF11, STXBP3, TBX22, TEX14, TGM7, TLE2, TNNI3, TOP2B, TRIM7, TTF1, TUBA1C, UGT8, UMOD, VN1R4, VSIG4, WDHD1, ZAP70, ZBTB35, ZMAT3, ZNF597
